Gene lists read by software from the paper's tables and supplementary files (Rummagene). Names were converted to human gene symbols, whatever the organism studied; row order is not kept.

Genes (19): ARL11 ARRDC2 CXCL10 DIO2 FAM124B FAM180A FCN1 FKBP5 FOS FOXQ1 HLX HSPA6 ID2 IGFBP1 ITPRIPL1 PDK4 RUBCNL SCGN UCP2
Column: VMS3-8-367.nxml--Gene_name
Caption: When p < 0.05 and a |log2‐fold change|≥**1**  Differentially expressed genes between intersex and non‐intersex goats shared by the hypothalamus and pituitarypvalPDK4ARRDC2LOC102175225RUBCNL–FOXQ1DIO2LOC102177708UCP2HLXIGFBP1FKBP5FOSID2ITPRIPL1LOC102191549FAM180ALOC102184922CXCL10LOC108636739ARL11SCGNLOC102173185FAM124BLOC102168680HSPA6FCN1

Genes (20): ANXA6 ARRDC2 BTBD17 CA14 COCH CXCL10 DIO2 DNER FKBP5 FOXQ1 GADD45B HSPA6 ID2 OTOF PDK4 RUBCNL SCN4B TRIB1 UCP2 ZBTB16
Column: VMS3-8-367-s003.docx-1-Gene_name
Caption: reads from the hypothalamic tissues collected from the intersex and non‐intersex individuals, respectively (Table **S1**)  SUPPORTING INFORMATION  Click here for additional data file

Genes (15): ARRDC2 BTBD17 CA14 CXCL10 DIO2 FKBP5 FOXQ1 GADD45B HSPA6 ID2 PDK4 RUBCNL TRIB1 UCP2 ZBTB16
Column: VMS3-8-367-s003.docx-2-Pituitary
Caption: reads from the hypothalamic tissues collected from the intersex and non‐intersex individuals, respectively (Table **S1**)  SUPPORTING INFORMATION  Click here for additional data file

Genes (15): ANXA6 ARRDC2 COCH CXCL10 DIO2 DNER FKBP5 FOXQ1 HSPA6 ID2 OTOF PDK4 RUBCNL SCN4B UCP2
Column: VMS3-8-367-s003.docx-2-Hypothalamus
Caption: reads from the hypothalamic tissues collected from the intersex and non‐intersex individuals, respectively (Table **S1**)  SUPPORTING INFORMATION  Click here for additional data file

Genes (6): CNOT1 EIF2D MEGF9 MRAS NARS1 WLS
Column: VMS3-8-367-s003.docx-3-GeneName
Caption: reads from the hypothalamic tissues collected from the intersex and non‐intersex individuals, respectively (Table **S1**)  SUPPORTING INFORMATION  Click here for additional data file

Paper: PMC8788962
